Paper: PMC6251785 (part 2 of 2)
Source: Rummagene, which extracts columns of genes from supplementary tables. Genes are given as human symbols even where the study used another organism, and not in the table's order.

Column: mmc5.xls-MD-ID
Caption: protein-coding genes that showed variable expression during glioma progression (Figure S1; Tables S3 and **S4**)  Table S4. Differentially Expressed Coding Genes in CGGA Dataset
Genes (899): AADAT, AARD, AARS1, AASDHPPT, ABCA3, ABCB1, ABCG2, ABHD14A-ACY1, ABI2, ACACA, ACTR1A, ACTR6, ADCK1, ADGRG1, ADIRF, ADO, ADRA2A, ADRA2C, AFF3, AGAP2, AGAP4, AGPAT4, AKAIN1, AKAP1, AKAP3, AKT3, AMH, ANK2, ANKRA2, ANKRD13B, ANKRD34C, ANKRD40, ANKRD44, ANKRD6, ANKS1B, AP4S1, APBA1, APBA2, APC, AQP11, AQP7, ARHGAP12, ARHGEF25, ARHGEF33, ARID4A, ARK2C, ARL2, ARMC5, ARMH3, ARMH4, ARVCF, ASAH2, ASAH2B, ASB8, ASCL1, ASF1A, ASPDH, ASXL3, ATAT1, ATE1, ATN1, ATOH7, ATP2B4, B4GALNT4, BASP1, BAZ2B, BBS10, BCAS1, BCHE, BCL2L10, BEND4, BEST3, BICRAL, BIN1, BKGD, BLCAP, BMERB1, BMPR1B, BMPR2, BRD7, BRMS1L, BSPRY, BTBD16, C11orf68, C11orf71, C12orf42, C12orf76, C15orf61, C1QL2, C1QTNF3, C22orf23, C2orf72, C5orf47, CA7, CA8, CACNG7, CADM3, CALB2, CALCOCO1, CAMK2N2, CAMLG, CAMSAP2, CAPN3, CAPN9, CARF, CASC3, CASQ2, CBLN3, CBR4, CC2D2A, CCDC141, CCDC177, CCDC178, CCDC62, CCDC78, CCDC88A, CCKBR, CCL19, CCL21, CCNB1IP1, CCNI2, CCSAP, CCSER1, CD200, CD22, CDC42SE2, CDC50A, CDH13, CDH8, CDK17, CDK19, CDK5R1, CDKL3, CDKN1B, CDKN1C, CDNF, CELSR3, CFAP263, CFAP68, CFAP70, CFC1, CFC1B, CFL2, CHP2, CHRD, CHURC1-FNTB, CILK1, CIMIP6, CIRBP, CISD1, CIT, CLCA4, CLDND1, CLEC3B, CLGN, CLIC5, CLIP4, CLNS1A, CLSTN2, CMBL, CNGA1, CNNM3, CNP, CNTN4, COA3, COA5, COL11A2, CORT, COX20, COX6A1, CPLANE1, CPNE6, CPT1B, CRB1, CRBN, CRHBP, CRKL, CRMP1, CRYM, CSTF2T, CT45A1, CT45A10, CT45A2, CT45A3, CT45A5, CT45A6, CT45A7, CT45A8, CT45A9, CTNNA2, CTXN3, CUEDC2, CUTC, CX3CL1, CYB5D2, CYP2D6, CYP4X1, CYTH1, DAPL1, DAZAP2, DCAF11, DCAKD, DCX, DDR1, DENND10, DENND5B, DENND6B, DHRS12, DHRS9, DIMT1, DIP2B, DIXDC1, DLL1, DMXL1, DNAH17, DNAJB7, DNASE1L2, DND1, DNER, DORIP1, DRD1, DST, DTX1, DTX3, DUSP28, DUSP8, DYNC1LI2, DYNLL2, EAPP, EBF4, ECSIT, EEF1A1, EEF1G, EFHB, EFS, EGFL8, EHMT2, EIF3L, EIF4A2, EIF4B, EIF4ENIF1, EIPR1, ELAVL3, ELAVL4, ELFN1, ELOVL7, EML5, ENDOV, ENOPH1, EPC1, EPCAM, EPHA6, EPM2A, EPN2, ERG28, EVL, EXD2, EXOC5, FADS6, FAM117B, FAM168B, FAM171A2, FAM174B, FAM181B, FAM184A, FAM228B, FASN, FAT4, FAXC, FBLL1, FBXL15, FBXO15, FBXO21, FBXW10, FBXW11, FEZ1, FGF8, FHOD3, FOXD4L4, FOXRED1, FREM3, FRS3, FTCD, FXYD4, FXYD6-FXYD2, GAB1, GABRA2, GABRA4, GAD1, GAD2, GAL3ST1, GALNT8, GALNTL5, GALR3, GDF7, GDF9, GDNF, GHRL, GIT1, GJB1, GJB5, GJD2, GKAP1, GLCCI1, GLT1D1, GMFB, GNAT1, GNG13, GNG4, GNPDA2, GNPTAB, GPATCH11, GPR137C, GPR19, GPR62, GPR63, GPR83, GPR85, GPT2, GRAMD2A, GRHL1, GRID2IP, GRIN2D, GRM4, GRM7, GRP, GSE1, GSTA4, GSTZ1, GTF2H5, GUF1, H2AC25, HACD3, HCN3, HCN4, HDAC5, HDGFL3, HECTD4, HERC1, HERC4, HES5, HEXD, HEXIM2, HHIP, HID1, HINT3, HMGCR, HNRNPH3, HOXD1, HPCA, HR, HRK, HSD17B8, HSDL1, HSF2, HSPA1L, HTR5A, ID4, IFT27, IGFALS, IGSF22, IGSF5, INSM2, INTS2, IPMK, ISM1, JAKMIP2, JMJD1C, JMJD7, JMY, KANK3, KANK4, KAT5, KAT6B, KAT7, KCNA4, KCNA5, KCNB2, KCNH7, KCNJ12, KCNK10, KCNK2, KCNK7, KCNT2, KCTD2, KCTD8, KDM1B, KDM3B, KIAA0408, KIDINS220, KIF12, KIF13A, KIF25, KIF26A, KIF2A, KIF5C, KIFBP, KIT, KIZ, KLB, KLC1, KLHDC2, KLHL1, KLHL28, KLHL35, KLK5, KLK6, KLRC1, KPNA5, KREMEN2, KSR1, LANCL1, LCA5, LCN15, LDB1, LDLRAD4, LHX3, LIAS, LINGO4, LKAAEAR1, LLGL1, LORICRIN, LRP11, LRP6, LRRC20, LRRC27, LRRC31, LRRC37B, LRRC3B, LRRC8B, LRRN1, LRRN2, LRRTM1, LSMEM2, LY6G5C, LYLDT1, LYPD6B, LYRM7, MACIR, MACROH2A2, MAG, MAGEL2, MAP1LC3B, MAP4K5, MAP6D1, MAPK8, MAPRE3, MARCHF1, MARCHF11, MARCHF5, MARCKS, MATCAP1, MB21D2, MBIP, MBLAC2, MC4R, MCF2L, MCMDC2, MED12L, MESP1, METTL25B, MFF, MIF4GD, MKRN2OS, MMP24, MMS19, MMUT, MOG, MPPED2, MRFAP1, MRPL10, MRPL43, MRPL45, MSL1, MSTN, MTARC1, MTMR3, MUSTN1, MXD4, MYCL, MYCN, MYH7, MYO10, MYO18A, MYO7B, MYOZ1, N4BP2L1, NAA30, NACA2, NALF2, NANOS1, NANOS3, NBR1, NCAN, NCOA4, NDFIP1, NDUFB8, NDUFV1, NECAP1, NEMF, NETO1, NEURL1, NEUROD2, NEUROD4, NEUROD6, NFIX, NFU1, NICOL1, NIM1K, NKIRAS1, NKX6-2, NLGN1, NLRP14, NMBR, NME9, NMT2, NOL4, NOS1, NPAS3, NPFFR1, NPIPB6, NRL, NRN1L, NUBPL, NUDT12, NUDT13, NUDT4, NUFIP1, NUPR2, NXPH3, OCLN, OCM, OCM2, OR1L8, OR2L13, OR2L2, OSGEPL1, OTC, OTOL1, PACC1, PAFAH1B1, PANK1, PARP2, PATZ1, PBX1, PCBP4, PCDH10, PCDHA1, PCDHA2, PCDHA3, PCDHA4, PCDHA5, PCDHA6, PCDHA8, PCDHAC2, PCDHGB1, PCDHGB4, PCDHGB5, PCDHGC4, PCGF2, PCP4, PCP4L1, PCSK2, PDE6D, PDE9A, PDIA2, PDZRN4, PELI2, PEX12, PEX26, PEX5, PEX7, PFN2, PGR, PHC1, PHF21B, PHLDB1, PIKFYVE, PIP4K2B, PIP4P1, PITPNM3, PKNOX2, PKP2, PKP4, PLA1A, PLA2G4B, PLCB4, PLCD3, PLCXD2, PLG, PNMA5, PNMA8A, PNMT, PODXL2, POLL, POLR3GL, POU2F1, PPA1, PPM1E, PPP1R3C, PRCD, PRELP, PREPL, PRMT8, PRODH, PROX2, PRPF40B, PRPF6, PRPSAP2, PRSS3, PRSS54, PRTFDC1, PSME3IP1, PTH2R, PTPN11, PTPN20, PTPRA, PTPRN, PTPRR, PVALB, PYDC1, PYGM, QKI, QRFPR, QRSL1, R3HDM2, RAB11B, RAB6A, RAB9B, RAC3, RALGPS2, RANBP17, RBM4B, RBP3, RCOR2, RDH11, REEP1, REEP5, RELN, REM1, RESP18, RFPL2, RFXAP, RGMB, RIC8A, RIMKLB, RNF103, RNF125, RNF146, RNF157, RNF182, RNF185, RNF5, RNFT2, RPL13, RPL15, RPL22, RPL3, RPL34, RPL37A, RPL4, RPRML, RPS23, RPS24, RPS25, RPS28, RSPO3, RTL4, RTL6, RUFY2, RWDD1, RWDD2A, RXRB, SAMD10, SARM1, SAXO4, SBK1, SCAMP1, SCEL, SCHIP1, SCN3A, SCRG1, SCRT2, SDR39U1, SELENOV, SEMA3G, SEMA5B, SEPHS1, SEPTIN12, SEPTIN5, SERINC5, SERPINE2, SFR1, SFTPA2, SGCZ, SGF29, SGK2, SGPP2, SHF, SHISA2, SHISA8, SIAH1, SIRT1, SIRT5, SKOR1, SLAIN1, SLC12A6, SLC16A14, SLC16A8, SLC1A7, SLC30A10, SLC32A1, SLC35D3, SLC35F3, SLC35G1, SLC38A3, SLC39A10, SLC6A12, SLC6A15, SLC7A3, SLC9A2, SLC9B1, SLC9B2, SLF2, SLITRK3, SMDT1, SMIM13, SMIM8, SNX15, SOCS7, SORBS1, SORCS1, SOS2, SOX1, SOX15, SOX2, SOX21, SOX6, SPATA7, SPSB3, SRCIN1, ST13, ST18, ST8SIA1, ST8SIA6, STOX2, STRC, SULT1C4, SUOX, SUPT3H, SUSD5, SV2C, SYCE2, SYNDIG1, SYNDIG1L, SYNE2, SYNGR3, SYNJ1, SYNPR, SYT11, SYT17, SYT2, TACC2, TADA1, TAF1D, TAFA4, TAGLN3, TAL1, TAOK1, TAOK3, TAS2R31, TBC1D12, TBC1D32, TBPL1, TBX6, TCAIM, TCAP, TCEA2, TCP10L, TDRD5, TDRD6, TDRKH, TERF2IP, TET1, TEX29, TGFBR3, THAP11, THAP9, THNSL1, THPO, THYN1, TIGD3, TM2D3, TMEFF1, TMEM125, TMEM132B, TMEM132C, TMEM163, TMEM229A, TMEM25, TMEM254, TMEM45B, TMEM74, TMEM88, TMIGD2, TMPRSS5, TNFRSF13C, TNKS2, TOGARAM1, TOMM20, TOX3, TP53BP2, TPD52L1, TPPP2, TPRN, TRAPPC6A, TRAPPC6B, TRIM37, TRIM9, TRPC1, TRPC3, TRPC5, TRPM6, TRUB1, TSC2, TSHR, TSHZ1, TSLIG2, TSPAN11, TSPAN3, TSPAN5, TSPAN8, TTC19, TTC33, TTLL1, TUBA8, TXN2, TXNDC16, TXNRD2, TYSND1, UBQLN4, UBXN1, UCN, UPK2, USHBP1, USP30, USP34, USP49, UST, VMA22, VPS11, VPS51, VPS52, VTN, VWA2, WBP1, WBP2NL, WDR48, WDR59, WNT10B, WSB1, XYLT1, YBEY, YJEFN3, YLPM1, YPEL1, ZBED3, ZC3H6, ZCCHC14, ZCRB1, ZDHHC17, ZFHX2, ZFP1, ZFP2, ZIC3, ZMIZ1, ZNF208, ZNF22, ZNF248, ZNF257, ZNF32, ZNF33B, ZNF385B, ZNF385C, ZNF423, ZNF429, ZNF485, ZNF492, ZNF534, ZNF536, ZNF554, ZNF676, ZNF717, ZNF727, ZNF74, ZNF821, ZNF98, ZNF99, ZSCAN23

Column: mmc5.xls-MU-ID
Caption: protein-coding genes that showed variable expression during glioma progression (Figure S1; Tables S3 and **S4**)  Table S4. Differentially Expressed Coding Genes in CGGA Dataset
Genes (835): AARS2, ABCB7, ABCD1, ABCF2, ABHD11, ABHD14B, ABL2, ACADS, ACADVL, ACO1, ACOT11, ACOT9, ACOX3, ACP6, ACSS3, ACTR8, ADA, ADA2, ADAMTS2, ADAMTS4, ADAMTS9, ADAP2, ADRA1D, ADSS1, AGK, AGO3, AGPAT2, AIFM1, AIFM2, AK4, AKAP13, AKAP17A, AKR1B1, ALDOA, ALG12, ALKBH6, ALOX15B, AMBRA1, AMDHD2, AMPD2, AMPD3, ANKRD27, ANKRD35, ANKRD42, ANXA4, AP2M1, AP3S1, AP4E1, AP5S1, ARAF, ARFIP2, ARFRP1, ARHGAP4, ARHGAP45, ARK2N, ARL4A, ARL6IP4, ARLN, ARMCX2, ARMCX6, ARPC1A, ARSL, ASB6, ASIP, ASL, ATAD3B, ATG7, ATOSB, ATP1A1, ATP2B1, ATP5MC3, ATP5MF-PTCD1, ATP6AP1, ATXN3, AVL9, AZI2, B3GNT9, B4GALT1, BAZ1B, BCAP29, BCAP31, BCL7B, BET1, BET1L, BHLHE40, BIN3, BLVRB, BMP8A, BMP8B, BNC2, BRCC3, BRI3, BSG, BTBD6, BTK, BUD23, BUD31, C19orf47, C1QBP, C3AR1, CA12, CA2, CAPRIN2, CAPZA2, CARD19, CARD9, CCDC107, CCDC174, CCDC30, CCDC71, CCL8, CCM2, CCN2, CD302, CD33, CD47, CD53, CD59, CD99, CDK16, CEBPD, CEP104, CEP250, CERKL, CHCHD3, CHL1, CHLSN, CHMP3, CHMP4B, CHST7, CIB1, CITED4, CLASRP, CLDN23, CLEC4E, CLN6, CLPB, CLPTM1, CNIH3, CNTLN, CNTNAP3, CNTNAP3B, COL16A1, COPZ2, CORO1A, CORO2B, COX17, COX6B1, COX7B, CPM, CPNE1, CPQ, CREM, CRISPLD2, CSF1, CSF3R, CSPG4, CTDSP1, CTSB, CTSL, CUL1, CXCL14, CXCL16, CYB561, CYB561A3, CYB561D1, CYBB, CYBRD1, CYCS, CYLD, CYP1B1, CYP27A1, CYP2S1, CYP4V2, CYREN, DAB2, DAGLB, DCAF10, DCAF13, DDA1, DDI2, DEFA1, DENND2A, DERL1, DHX32, DIAPH2, DIPK2B, DLC1, DNAH9, DNAJC15, DNASE1L1, DNASE2, DOCK2, DOCK6, DOCK8, DOK1, DPP7, DPY19L3, DUSP1, DUSP23, DUSP3, DYNLT3, DZANK1, EAF1, EBLN2, ECH1, ECHDC2, EDEM3, EEF2K, EIF2AK1, EIF5A2, ELF1, ELK1, ELOVL1, EMB, EMD, EMILIN3, ENOSF1, ENTPD4, ENY2, EOLA1, EOLA2, EPHB4, EPN1, ESYT2, EVA1A, EXOSC3, EXT1, EXTL3, EYA2, F13A1, FAH, FAM162A, FAM180A, FAM185A, FAM47E-STBD1, FAM50A, FAM78B, FANK1, FARS2, FBXL18, FBXO32, FBXO9, FBXW2, FCAR, FGFR1, FGL2, FH, FHIP1B, FHL2, FKBP15, FKBP2, FKBP5, FLNB, FLT1, FMNL1, FSTL3, FTH1, FZD4, FZD7, G6PD, GAB3, GARRE1, GBGT1, GCC1, GDPD2, GFPT1, GFPT2, GFUS, GGA2, GIMAP4, GIMAP6, GJB2, GLG1, GLIS3, GMCL1, GNA15, GNB1L, GNB2, GNL3L, GOLGA8O, GPC4, GPI, GPR132, GPRIN3, GRIP1, GRK6, GRPEL1, GSAP, GSC, GSN, GSR, GSTK1, GSTO1, GTPBP10, GXYLT2, H2AC7, H2BC7, H3C4, H4C11, HACD4, HBP1, HCCS, HIF1A, HIPK3, HMCES, HMCN1, HP, HSD17B10, IAH1, IARS1, IER3, IFRD1, IFT22, IFT54, IGLL5, IL10RA, IL13RA1, IL17RA, IL1A, IL1B, IL27RA, IL33R, IL4R, ILRUN, IMP4, IMPDH1, ING2, INHBC, IPPK, IRAK1, IRAK2, IRAK3, ITGA10, ITGA11, ITGAM, ITGB4, ITGB5, ITPR3, JCHAIN, JDP2, KATNAL2, KCNQ1, KDM5C, KIAA0753, KIAA1217, KLF16, KLHDC8B, KLHL18, KLHL21, KLHL29, KLHL6, LACTB2, LAMB3, LETM1, LILRA2, LILRA5, LILRB1, LILRB2, LIMK1, LINS1, LIPG, LMF2, LMLN, LPIN3, LRCH4, LRFN3, LRMDA, LRWD1, LTB4R, LURAP1L, LUZP1, LYN, MAFB, MAFK, MAGT1, MAMDC2, MAN2B2, MAP3K3, MAP7D1, MAPK13, MARCO, MARK2, MAVS, MBOAT7, MCC, MCOLN1, MCTS1, MDFIC, MECP2, MED14, MELTF, MESD, MFHAS1, MFN1, MFN2, MGMT, MICA, MICOS10, MID1, MILR1, MKLN1, MNDA, MOB2, MRM3, MROH6, MRPL13, MRPL35, MRS2, MS4A7, MSL3, MSRB1, MSRB3, MT2A, MTFP1, MTRF1, MUC12, MYSM1, MZF1, NACC1, NADSYN1, NANS, NAP1L4, NAPA, NAT10, NBPF10, NBPF14, NBPF19, NCEH1, NCK1, NDEL1, NDRG1, NEDD4L, NEDD8-MDP1, NEK8, NFATC4, NFE2L1, NFIC, NFKBIE, NHSL3, NINJ1, NIPAL2, NMD3, NME4, NOCT, NOL3, NOL6, NOM1, NOS2, NOTCH2, NOTCH2NLA, NPW, NQO1, NR1H2, NRN1, NRP2, NSMAF, NSUN3, NSUN5, NUB1, NUMB, NUPR1, NXF3, OAF, OGDH, OGFOD1, ORAI2, ORAI3, OSBPL3, OSBPL5, OSBPL9, OSM, OSTF1, OTUD3, OXNAD1, P2RY1, P3H3, PABIR2, PAPSS2, PAQR7, PARP10, PBDC1, PDAP1, PDE12, PDE4C, PDGFB, PDGFRL, PDK3, PDXK, PEPD, PFKL, PGK1, PGM2L1, PHKA2, PHRF1, PIAS2, PIEZO1, PIGA, PIGG, PIK3R5, PILRA, PILRB, PIR, PKM, PLA2G5, PLAA, PLAGL1, PLBD2, PLD3, PLEKHF1, PLEKHF2, PLEKHO2, PLIN3, PLTP, PLXNA3, PMP22, PNPLA2, PNPLA4, POFUT2, POLM, POLR1G, POLR2E, POM121, POM121C, POP1, POR, PPARD, PPBP, PPP1R12C, PPP1R35, PPP1R37, PPP6R1, PRDX1, PRKRIP1, PRPF4, PSD4, PSMC2, PSMC3, PTDSS1, PTGR1, PTGS1, PTGS2, PTPN14, PTPN18, PTPRF, PURB, RAB17, RAB20, RAB22A, RAB3D, RAB43, RABL3, RAD54L2, RALB, RAP2C, RBM3, RCAN3, RCC1L, RCSD1, REL, RENBP, RFLNB, RGS1, RHBDF2, RHOG, RIC1, RIGI, RIN3, RINT1, RIOX1, RMDN2, RNF121, RNF144B, RNF19A, RNF24, RNF6, RNLS, RP2, RPL39L, RPP25, RPS6KA3, RREB1, RSL1D1, RSRC1, RTEL1, RTL8A, S100A16, S1PR2, SAAL1, SAP30L, SARDH, SASH3, SAT1, SCAF1, SCARF1, SCML1, SDC2, SDC4, SDCBP, SDHAF1, SEC14L1, SEC61B, SEH1L, SEM1, SEMA3C, SENP5, SEPTIN6, SERPINB9, SH3BP2, SH3BP5, SH3KBP1, SH3TC1, SHFL, SHPK, SIGLEC12, SIGLEC14, SIPA1L3, SIRPB2, SKAP2, SLA, SLC10A3, SLC16A6, SLC25A13, SLC25A32, SLC25A37, SLC25A51, SLC2A1, SLC31A1, SLC35A2, SLC35A4, SLC35B4, SLC35D2, SLC35G2, SLC36A1, SLC39A13, SLC39A14, SLC3A2, SLC43A1, SLC43A2, SLC4A3, SLC52A2, SLC8B1, SLMAP, SMAD2, SMARCD2, SMCO4, SMIM10, SMO, SMURF1, SNAP23, SND1, SNX33, SOCS5, SPARC, SPDYE3, SPDYE5, SPICE1, SRPX, SRRM1, SRRT, SRXN1, SSBP1, SSBP2, SSH1, SSH3, ST3GAL1, ST3GAL4, STARD13, STAT6, STK24, STK3, STMP1, SUPT5H, SURF4, SUSD6, SUV39H1, SYAP1, SYK, SYMPK, SYNPO, SYPL1, SYS1, SYTL2, SYTL5, TAF10, TAF2, TAF8, TAP2, TAPBP, TASL, TASOR, TAX1BP1, TBC1D8B, TBL2, TBXAS1, TCEAL9, TENM1, TEX264, TFCP2L1, TFE3, TFEC, TFPT, TFR2, TGM2, THY1, TICAM1, TIMM8A, TIPARP, TLCD2, TLDC2, TLN1, TM4SF19, TMEM120A, TMEM132A, TMEM140, TMEM168, TMEM176A, TMEM205, TMEM221, TMEM243, TMEM248, TMEM53, TMEM67, TMEM70, TMUB1, TNFRSF10B, TNFRSF11A, TNFSF13, TNFSF13B, TNFSF8, TNPO3, TNRC18, TOR1AIP2, TOR1B, TP53I11, TPBG, TPM1, TPM2, TPP1, TRAF1, TRAF2, TRAF6, TRANK1, TRAPPC14, TRIB1, TRIM14, TRIM22, TRIM32, TRIM56, TRIM61, TRIP6, TRIT1, TRMT2B, TRMT61A, TRPM2, TRRAP, TSLIG3A, TSTD1, TTC39A, TTPAL, TUBB4B, TUT7, TXN, TYW1, U2AF1L4, UBA1, UBA6, UBE2Q1, UBE3B, UBE3C, UBL4A, UBXN11, UHMK1, UNC93B1, URGCP, USP4, UTP14A, VAMP7, VAPA, VAPB, VCP, VDAC1, VENTX, VKORC1L1, VPS18, VPS37A, VSIG10L, VSIG4, WAS, WDR91, WDTC1, WIPI2, WWC3, XRCC3, XYLT2, YAP1, ZBTB7B, ZC3HC1, ZDHHC3, ZDHHC7, ZFAND2A, ZFP36, ZGPAT, ZHX1-C8orf76, ZNF132, ZNF160, ZNF223, ZNF264, ZNF282, ZNF287, ZNF316, ZNF317, ZNF331, ZNF335, ZNF394, ZNF395, ZNF398, ZNF426, ZNF461, ZNF518B, ZNF544, ZNF550, ZNF565, ZNF570, ZNF587, ZNF618, ZNF662, ZNF703, ZNF749, ZNF780A, ZNF783, ZNF800, ZNF805, ZNF808, ZNFX1
